Paper: PMC12450773
Source: Rummagene, which extracts columns of genes from supplementary tables. Genes are given as human symbols even where the study used another organism, and not in the table's order.

Column: EHF2-12-3296.nxml-Table_2-ADHF_rehospitalization
Genes (7): C1QTNF1, CTSD, FCN2, SDC1, SERPINA12, TFRC, TNFRSF10C

Column: EHF2-12-3296-s002.xlsx-Sheet1-Table_S1_Hazard_Ratios_for_ADHF_Rehospitalization_by_Cardiometabolic_Protein_in_Sequentially_Adjusted_Models; EHF2-12-3296-s001.xlsx-Sheet1-Table_S2_Hazard_Ratios_for_Mortality_by_Cardiometabolic_Protein_in_Sequentially_Adjusted_Models; EHF2-12-3296-s004.xlsx-Sheet1-Table_S3_Cardiometabolic_Protein_Association_with_Diuretic_Response_in_Sequentially_Adjusted_Models
Genes (351): ACAN, ACE2, ACP5, ACTA2, ACY1, ADA2, ADAM15, ADAMTS13, ADAMTS16, ADGRE5, ADGRG2, ADH4, AGXT, AHCY, AK1, AKR1C4, ALCAM, AMY2A, AMY2B, ANG, ANGPTL1, ANGPTL3, ANPEP, ANXA4, AOC3, APLP1, APOM, ART3, AXL, AZU1, BAG6, BLMH, BMP6, BOC, BPIFB1, C1QTNF1, C2, CA1, CA13, CA3, CA4, CA5A, CANT1, CASP3, CBLIF, CCDC80, CCL14, CCL15, CCL16, CCL18, CCL27, CCL5, CCN3, CD14, CD163, CD209, CD2AP, CD46, CD55, CD59, CD69, CD93, CDH1, CDH17, CDH2, CDH5, CDH6, CDHR5, CEACAM8, CEBPB, CELA3A, CEP43, CES1, CGREF1, CHI3L1, CHIT1, CHL1, CHRDL2, CLC, CLEC1A, CLEC5A, CLTA, CLUL1, CNDP1, CNPY2, CNST, CNTN1, COL18A1, COL1A1, COL4A1, COL6A3, COMP, COMT, CORO1A, CPA1, CPB1, CR2, CRTAC1, CST3, CST6, CSTB, CTF1, CTSB, CTSD, CTSH, CTSL, CTSZ, CXCL16, CXCL5, CXCL8, DCN, DCTPP1, DDC, DIABLO, DKK3, DLK1, DNAJB8, DOK2, DPP4, DPP7, DPT, EDIL3, EFEMP1, EGFR, EIF4EBP1, ENG, ENPP2, ENTPD5, ENTPD6, EPHB4, ESAM, F7, F9, FABP2, FABP4, FABP6, FADD, FAM3C, FAP, FAS, FBP1, FCGR2A, FCGR3B, FCN2, FCRL1, FETUB, FUCA1, GAS6, GDF15, GDF2, GGH, GH1, GHRL, GLO1, GLRX, GP1BA, GP2, GPNMB, GPR37, GRAP2, GRK5, GSTA1, GUSB, GYS1, GZMH, HMOX1, HNRNPK, HSPB1, HSPG2, HYAL1, HYOU1, ICAM1, ICAM2, ICAM3, ICAM5, IGFBP1, IGFBP2, IGFBP3, IGFBP6, IGFBP7, IGFBPL1, IGSF8, IL18BP, IL19, IL2RA, IL33R, IL6, IL6R, IL6ST, IRAG2, ITGB1, ITGB1BP2, ITGB2, ITIH3, KIT, KITLG, KYAT1, LACTB2, LBP, LCN2, LDLR, LEP, LEPR, LGALS1, LGALS3, LILRA5, LILRB1, LILRB2, LILRB5, LPL, LRP11, LTBP2, MARCO, MB, MCAM, MCFD2, MEGF9, MEP1B, MET, MFAP3, MFAP5, MMP7, MNDA, MPHOSPH8, MSMB, MSTN, NADK, NCAM1, NECTIN2, NID1, NOTCH1, NOTCH3, NPDC1, NPPB, NPTXR, NRCAM, NRP1, NTRK2, OLR1, OSMR, PAG1, PAM, PCDH17, PCOLCE, PCSK9, PDCD6, PDGFA, PDGFRA, PDGFRB, PEAR1, PGLYRP1, PI3, PILRB, PLA2G1B, PLA2G2A, PLAT, PLIN3, PLPBP, PLTP, PLXNB2, PLXNB3, PM20D1, PON2, PPIB, PPP1R2, PRCP, PRKAR1A, PROC, PRSS2, PRSS27, PRTN3, PTGDS, PTN, PTPRF, PTPRS, QDPR, QPCT, RARRES2, RCOR1, REG1A, REG1B, REG3A, REN, RETN, RNASE3, RNASET2, ROR1, S100A11, S100P, SCARF1, SDC1, SDC4, SELE, SELP, SEMA3F, SEMA7A, SERPINA11, SERPINA12, SERPINE1, SFTPD, SIGLEC7, SIRPA, SLITRK6, SNAP23, SNX9, SOD1, SORT1, SOST, SPARCL1, SPON2, SPP1, SSC4D, SSC5D, ST6GAL1, STK11, STK4, SUSD1, TCN2, TFF3, TFPI, TFRC, TGFBI, TGFBR3, TGM2, THBD, THBS4, THOP1, THPO, TIA1, TIE1, TIMD4, TIMP1, TINAGL1, TNC, TNF, TNFRSF10C, TNFSF13B, TSHB, TSPAN1, TYMP, TYRO3, UMOD, USP8, VAMP5, VASN, VCAM1, VSIR, VWF, WASF1, XG, ZBTB17
